Gene lists read by software from the paper's tables and supplementary files (Rummagene). Names were converted to human gene symbols, whatever the organism studied; row order is not kept.

Genes (2065): AACS, AAK1, AARSD1, ABCA7, ABCB8, ABCC10, ABCD4, ABCF3, ABHD13, ABHD16A, ABHD3, ABRACL, ABRAXAS2, ACACB, ACAD10, ACAD9, ACAP2, ACBD3, ACBD6, ACE, ACER3, ACIN1, ACOT11, ACOT4, ACSF2, ACSF3, ACSL3, ACSS1, ACTG1, ACTR2, ADA2, ADAM10, ADAM28, ADAM9, ADAMTS10, ADAMTS17, ADAT1, ADD1, ADGRE5, ADGRG5, ADNP, ADO, ADORA2A, ADPGK, ADPRS, ADSS2, AFF3, AGA, AGAP3, AGFG1, AGFG2, AGO2, AGPAT3, AGPS, AIDA, AIF1, AK9, AKNA, AKT2, ALCAM, ALDH1A1, ALDH9A1, ALG3, ALKBH2, ALKBH6, ALYREF, AMBRA1, AMER1, AMIGO1, AMZ1, ANAPC5, ANAPC7, ANGEL1, ANGPT1, ANKFY1, ANKIB1, ANKLE2, ANKMY1, ANKRD11, ANKRD34B, ANKRD52, ANKS3, ANKS6, ANO9, ANP32A, ANXA11, ANXA2R, ANXA5, AOPEP, AP1B1, AP1G2, AP1M1, AP1S1, AP1S2, AP2A1, AP3S1, AP3S2, AP4S1, AP5M1, AP5S1, APBA3, APBB1, APH1A, APH1B, APLP2, APMAP, APOBEC3F, APOL3, AQR, ARAP1, ARAP2, ARB2A, ARF3, ARF6, ARFGAP1, ARFGAP2, ARFGAP3, ARFRP1, ARG1, ARHGAP17, ARHGAP30, ARHGEF1, ARHGEF17, ARHGEF2, ARHGEF7, ARID1A, ARID1B, ARID3B, ARL10, ARL15, ARL5A, ARL6IP5, ARLN, ARMCX4, ARPC1A, ARPC2, ARPC3, ARPC4, ARPP19, ARRDC5, ARSD, ARSG, ASB6, ASB8, ASCC1, ASCC3, ASNS, ASPSCR1, ASXL1, ASXL2, ATF7, ATG12, ATG13, ATG16L2, ATG3, ATG4B, ATG4C, ATG7, ATOX1, ATP11A, ATP11B, ATP13A1, ATP2A3, ATP2B4, ATP5MC1, ATP5MC2, ATP5ME, ATP5PF, ATP6AP2, ATP6V0A1, ATP6V0D1, ATP6V1A, ATP7A, ATPAF2, ATXN2L, ATXN3, ATXN7L1, ATXN7L2, AVL9, B2M, B3GALT6, B3GNT2, BACH2, BAIAP2, BASP1, BATF, BAZ2A, BBS1, BBS10, BBS4, BBS7, BCAP31, BCAS3, BCAS4, BCAT1, BCL7C, BCR, BET1L, BEX1, BICDL1, BICRA, BIN2, BLCAP, BLK, BLNK, BLOC1S4, BLVRA, BMX, BNIP2, BOD1L1, BORCS7, BPNT2, BRD8, BRD9, BRF1, BSDC1, BST2, BTBD1, BTBD19, BTD, BTN2A1, BTN2A2, BTN3A1, BUD23, BZW1, C14orf119, C19orf38, C19orf53, C1QA, C1QTNF3, C1orf174, C2CD2, C2CD2L, C2CD5, C3orf38, C5orf15, CA4, CAB39, CACNB1, CACNG8, CAMK2G, CAPN10, CAPZA1, CAPZA2, CARD19, CARNMT1, CASK, CASP10, CASP2, CATSPER2, CBFA2T2, CBR4, CBX3, CBX5, CC2D1B, CCDC120, CCDC186, CCDC32, CCDC43, CCDC57, CCDC69, CCDC88A, CCDC97, CCL5, CCM2, CCNL2, CCR2, CCR3, CCT4, CCT6A, CD1D, CD22, CD247, CD2BP2, CD300E, CD36, CD3E, CD53, CD6, CD68, CD82, CD84, CD93, CDADC1, CDC25B, CDC37, CDC42SE1, CDC50A, CDC5L, CDC73, CDK10, CDK5RAP3, CDRT4, CDV3, CEACAM21, CEACAM6, CEBPA, CEBPB, CEBPD, CELF1, CENPB, CENPP, CEP104, CEP164, CEP43, CEP72, CEP89, CEP95, CEP97, CERS5, CERT1, CES1, CFAP92, CFL1, CFL2, CGAS, CHCHD1, CHCHD2, CHD9, CHFR, CHM, CHMP1B, CHMP4B, CHMP7, CHRNB1, CHST12, CHST2, CHST7, CHTF8, CHUK, CHURC1, CIAO3, CIDEB, CIITA, CISH, CITED4, CIZ1, CKAP4, CKLF-CMTM1, CLASRP, CLCN6, CLEC4A, CLEC4D, CLEC5A, CLIP1, CLK3, CLPTM1, CMIP, CMTM2, CMTM6, CMTM7, CNN2, CNNM3, CNNM4, CNP, CNPY3, CNR2, CNTRL, COA3, COASY, COG2, COG5, COG7, COL4A4, COLQ, COMMD2, COMT, COQ10A, COQ10B, COQ4, COQ6, COQ8B, COQ9, COTL1, COX11, COX14, COX20, COX7A2L, COX7B, COX7C, COX8A, CPNE1, CPNE2, CPNE5, CPSF2, CPSF4, CPSF7, CREB3L2, CREBBP, CREBRF, CREBZF, CRIP3, CRISP3, CRTC1, CRTC3, CRY2, CRYBG3, CRYZL1, CS, CSF3R, CSGALNACT2, CSK, CSNK1D, CSRP1, CST7, CSTA, CSTB, CSTF2T, CSTF3, CSTPP1, CTC1, CTSF, CTSS, CTSW, CTSZ, CUBN, CUL5, CUL9, CUX1, CXCR4, CXorf65, CYB561A3, CYB561D1, CYB5A, CYB5R4, CYBB, CYBC1, CYP1B1, CYTH1, CYTIP, DACT1, DAGLB, DAPK1, DAZAP1, DBP, DBR1, DCAF4, DCAF8, DCP2, DCPH1, DCTN1, DDB2, DDIT4, DDOST, DDX17, DDX19A, DDX21, DDX51, DDX55, DEGS1, DELE1, DENND1A, DENND1C, DENND2D, DENND3, DENND5A, DENND6A, DESI2, DFFB, DGCR8, DGKA, DGKZ, DGLUCY, DHDDS, DHRS1, DHRS7, DHX15, DHX30, DHX37, DIABLO, DIDO1, DIP2A, DIS3L2, DLD, DLEC1, DLGAP4, DLST, DMAC2L, DMAP1, DNAAF5, DNAH1, DNAJA2, DNAJB14, DNAJC1, DNAJC13, DNAJC14, DNAJC7, DNASE2, DNHD1, DNM2, DNMT1, DNMT3A, DNTTIP2, DOCK2, DOCK8, DOCK9, DOK2, DOK6, DPAGT1, DPF2, DPH1, DPH3, DPP9, DPY19L1, DPY30, DPYD, DR1, DRAM1, DRC1, DRG2, DSE, DTNB, DTX3, DTYMK, DUSP10, DUSP6, DVL3, ECD, ECHDC2, EDC3, EDC4, EDEM2, EDF1, EDRF1, EEA1, EEF1G, EEF2, EEF2K, EEIG1, EEPD1, EFTUD2, EIF1AD, EIF2B4, EIF2B5, EIF2D, EIF2S1, EIF3B, EIF4A3, ELAC2, ELAVL1, ELF3, ELMO1, ELMO2, ELMOD2, ELP6, EMB, EMC10, EMC8, EMILIN2, EML3, EMP3, ENDOV, ENO2, ENOSF1, ENPP4, EP400, EPC2, EPDR1, EPHA1, EPHX2, EPN1, EPS15L1, ERAL1, ERAP1, ERC1, ERCC3, ERCC6L2, ERCC8, ERGIC1, ERGIC3, ERI3, ERP27, ERP29, ERP44, ETAA1, ETFB, ETNK1, ETS1, ETV3, EVI2A, EVL, EXOC1, EXOC3, EXOC7, EXOC8, EXOG, EXOSC2, FADD, FAHD2A, FAM110B, FAM120A, FAM120B, FAM13B, FAM171B, FAM193A, FAM199X, FAM219B, FAM229A, FAM234A, FAM234B, FAM241A, FAM32A, FAM3A, FANCG, FAR1, FASTKD4, FBH1, FBXL20, FBXL5, FBXO21, FBXO28, FBXO33, FBXW2, FBXW8, FCGR2B, FCHO1, FCHO2, FCHSD1, FCMR, FCN1, FCRL1, FCRL2, FCSK, FEM1B, FEM1C, FERMT3, FERRY3, FGD2, FGD3, FGD4, FGL2, FH, FHIP2A, FHIP2B, FHIT, FIG4, FKBP11, FKBP2, FLI1, FLNB, FLOT2, FLT1, FLT3, FLT3LG, FLYWCH1, FMNL3, FNBP1, FNBP4, FNIP2, FOXJ2, FOXK2, FOXN2, FOXP1, FOXRED1, FPGT, FPR1, FRA10AC1, FRG1, FUCA2, FUNDC1, FUS, FUT7, FYTTD1, FZD1, FZD2, G6PC3, GAB1, GADD45GIP1, GAK, GALNS, GALNT11, GALNT7, GALT, GANAB, GANC, GAPDH, GAPVD1, GBE1, GCA, GCNA, GDPD3, GDPD5, GET1, GGA1, GGA3, GGNBP2, GIGYF1, GIMAP2, GIMAP4, GINM1, GIT1, GIT2, GLIPR1, GLUD1, GLYR1, GNA13, GNA15, GNAI3, GNAO1, GNAQ, GNB1L, GNB4, GNB5, GNLY, GNPAT, GOLM2, GOLPH3, GON4L, GORASP2, GOSR2, GPATCH3, GPBP1L1, GPC2, GPCPD1, GPD2, GPI, GPR107, GPR15, GPR160, GPR162, GPR52, GPR65, GRAMD1B, GRB2, GRHPR, GRK2, GSDMB, GSK3A, GSN, GSR, GSTP1, GSTZ1, GTF2E1, GTF2F2, GTF3C2, GUCA1B, GXYLT1, GZMA, H1-0, H4C5, H4C6, HACD4, HADHA, HADHB, HAPSTR1, HARS1, HAS3, HAUS7, HAUS8, HBS1L, HCCS, HCK, HCST, HDAC3, HDAC7, HEATR3, HECW2, HELB, HEMK1, HEXA, HGF, HGSNAT, HIBCH, HINFP, HINT3, HIP1R, HK3, HLA-DMB, HLA-DPA1, HLA-DRB1, HM13, HMBOX1, HMGB2, HMGCL, HMGN3, HMOX1, HNRNPA0, HNRNPF, HNRNPH2, HNRNPK, HNRNPUL1, HOXB3, HPCAL1, HPF1, HPRT1, HS2ST1, HSBP1, HSDL2, HTT, HVCN1, IARS2, ICAM2, IDI1, IDS, IER5, IER5L, IFI27, IFNGR1, IFNGR2, IFRD2, IFT172, IGHMBP2, IGSF6, IKBIP, IKBKB, IL10, IL10RB, IL11RA, IL18BP, IL2RG, IL32, ILF3, ILKAP, IMPA1, INO80E, INPP4A, INPP5B, INTS11, IPO7, IQCE, IQGAP1, IREB2, IRF2BPL, ISG20, ITFG2, ITGA4, ITGAM, ITGAX, ITK, ITPR1, ITPR2, ITPRIPL2, ITSN2, IVD, IWS1, JAK2, JAK3, JMJD7-PLA2G4B, JRKL, JUN, KANSL3, KAT6A, KAT7, KBTBD2, KBTBD6, KBTBD7, KCNA2, KCNAB2, KCNC4, KCNE3, KCTD12, KCTD13, KCTD5, KCTD7, KDM2B, KDM4B, KDM5C, KDM6B, KDM8, KHDRBS1, KIAA0319L, KIAA1143, KIF1C, KIF21B, KIF5B, KIZ, KL, KLC1, KLC2, KLC4, KLHDC4, KLHL12, KLHL20, KLHL26, KLHL28, KLHL3, KLHL6, KLHL9, KMT2A, KMT2B, KMT2C, KMT2D, KRAS, KRIT1, KRTCAP2, KSR1, KTI12, KXD1, L3MBTL1, L3MBTL2, LACTB, LAMP1, LAMP2, LAMTOR3, LAPTM4A, LARP4B, LARP7, LAS1L, LASP1, LAT, LATS2, LCOR, LDLRAD4, LDLRAP1, LEF1, LEMD3, LETMD1, LGALS1, LGALS9, LIG3, LILRA5, LILRA6, LIN7A, LIN7C, LIPN, LLGL1, LMAN2, LMBR1L, LMBRD1, LMBRD2, LMF1, LMNB1, LPAR1, LPGAT1, LPL, LRCH3, LRFN3, LRIF1, LRIG1, LRR1, LRRC28, LRRC40, LRRC41, LRRC47, LRRC58, LRRN1, LRSAM1, LSM14B, LTB4R, LTB4R2, LTV1, LUC7L, LY75, LY86, LY9, LYZ, MADD, MAFB, MAGED2, MAN1B1, MAN1C1, MAN2A1, MAN2B2, MAP2K1, MAP2K7, MAP3K1, MAP3K12, MAP3K14, MAP3K2, MAP3K4, MAP4K1, MAP4K2, MAP4K4, MAPKBP1, MAPRE1, MARCO, MARK2, MAU2, MBD2, MBD6, MBTPS1, MC1R, MCC, MCF2L2, MCM3AP, MCMBP, MCTP1, MCTS1, MDGA1, ME1, ME2, MEA1, MEAK7, MECP2, MECR, MED12, MED15, MED24, MED4, MEF2D, METTL16, METTL18, METTL22, METTL25B, METTL6, MFAP1, MFGE8, MFSD1, MFSD11, MFSD6L, MGME1, MGST3, MIB1, MICAL3, MIDEAS, MIGA2, MINDY2, MLX, MLYCD, MMACHC, MMP1, MMP9, MMS19, MMUT, MOB1A, MOB4, MPHOSPH6, MPI, MPO, MPRIP, MPV17, MPZL2, MRGBP, MRNIP, MROH1, MRPL16, MRPL21, MRPL4, MRPL42, MRPL44, MRPL47, MRPL48, MRPL49, MRPL51, MRPS10, MRPS11, MRPS14, MRPS25, MRPS28, MRPS35, MRRF, MRTFA, MSANTD4, MSI2, MSL3, MSR1, MT1F, MTA3, MTCL2, MTDH, MTFR1L, MTG1, MTHFR, MTMR14, MTMR6, MTMR9, MTOR, MTR, MTRFR, MTSS1, MVB12A, MX2, MYCBP, MYD88, MYDGF, MYH3, MYH9, MYL12B, MYO18A, MYO9B, MYPOP, MZF1, N4BP1, NAA40, NAB1, NADSYN1, NAGPA, NAMPT, NASP, NAT10, NBEAL1, NBPF1, NBPF12, NCBP1, NCBP3, NCF4, NCKAP5L, NCOR2, NCSTN, NDEL1, NDRG2, NDUFA1, NDUFA10, NDUFA11, NDUFB11, NDUFB8, NDUFS5, NDUFS6, NDUFS7, NDUFS8, NECAB3, NECAP1, NECAP2, NEK9, NELFA, NELFB, NELFCD, NEU1, NEU3, NFATC1, NFIC, NFIL3, NFRKB, NFS1, NFYC, NHLRC2, NHSL2, NIPSNAP2, NIPSNAP3A, NISCH, NIT2, NKD1, NLE1, NLRC3, NLRC4, NLRC5, NLRP1, NMD3, NOC2L, NOD1, NOL4L, NONO, NRBP1, NRDE2, NRG1, NRIP1, NSUN2, NUAK2, NUCB2, NUDC, NUDCD3, NUDT15, NUDT2, NUMA1, NUMB, NUP210, NUP58, NUP88, NUP98, NUS1, NUTF2, NXF1, OAS3, OAZ2, OBSCN, ODF2, OGG1, OGT, OLR1, OR52K2, OSBPL10, OSBPL5, OSBPL7, OSBPL8, OSTC, OSTF1, OSTM1, OTUD1, OTULINL, OVGP1, OXR1, P2RX4, P2RX5, P2RY2, P4HTM, PABPC1L, PABPC4, PABPN1, PACS1, PACS2, PAFAH1B1, PAFAH1B2, PAICS, PAK4, PAN2, PANK2, PARP12, PARP15, PARP6, PARP8, PARP9, PARVG, PASK, PBRM1, PCBD2, PCBP2, PCK2, PCMT1, PCNA, PCNX1, PCSK7, PCYOX1L, PDCD5, PDCD6, PDE1B, PDE8A, PDHB, PDLIM2, PDPR, PDRG1, PDS5B, PDSS2, PDXDC1, PDZK1IP1, PEF1, PELO, PELP1, PEX1, PEX13, PEX26, PFDN2, PFDN5, PGAM1, PGD, PGGT1B, PGK1, PHACTR1, PHACTR4, PHF12, PHF3, PHF5A, PHIP, PHKG2, PHYKPL, PI4K2B, PI4KA, PI4KB, PIAS3, PIGBOS1, PIGL, PIGO, PIGS, PIK3AP1, PIK3C2B, PIK3CG, PIK3IP1, PIK3R5, PIKFYVE, PIN1, PIP5K1C, PITPNC1, PITPNM2, PITRM1, PJA2, PKM, PKN2, PLA2G15, PLA2G4A, PLA2G6, PLAGL2, PLBD1, PLBD2, PLCG1, PLEC, PLEKHF1, PLEKHO1, PLK1, PLOD1, PLP2, PLPP5, PLXDC2, PLXNA3, PLXNC1, PMF1, PML, PMPCA, PMVK, PNN, PNPLA8, POGZ, POLA2, POLD2, POLE, POLG2, POLR1A, POLR1B, POLR1C, POLR1F, POLR2A, POLR2L, POLR3A, POLR3D, POLR3E, POM121C, POMT2, POU2AF1, POU6F1, PPCDC, PPFIA1, PPIB, PPIE, PPIG, PPM1B, PPM1F, PPM1G, PPP1CC, PPP1R12C, PPP1R13B, PPP1R3D, PPP1R3F, PPP1R8, PPP2R1A, PPP2R2D, PPP2R5A, PPP4R2, PPP4R3B, PPP6R1, PPRC1, PPT1, PRADC1, PRDM11, PRDM15, PRDX3, PRDX4, PRDX5, PRF1, PRKAA1, PRKACA, PRKAG2, PRKCD, PRKCE, PRKRIP1, PRMT2IP, PRMT7, PRNP, PROCA1, PROSER3, PRPF3, PRPF40A, PRPF40B, PRPF6, PRR12, PRR13, PRRC2B, PSAP, PSD4, PSMA5, PSMB1, PSMB3, PSMB4, PSMB8, PSMD11, PSMD14, PSMD9, PSME1, PSMG4, PSTK, PTAR1, PTCD2, PTDSS1, PTEN, PTGER2, PTGER4, PTGFRN, PTGS2, PTPN6, PTPN7, PTPN9, PTPRC, PTRHD1, PTTG1IP, PTX3, PUDP, PUS1, PUS10, PXN, PYGO2, PYROXD2, QPCT, QTRT1, RAB10, RAB11FIP1, RAB1A, RAB21, RAB27B, RAB2A, RAB30, RAB32, RAB33B, RAB39A, RAB3GAP2, RAB4B, RAB5B, RAB8B, RABAC1, RABEPK, RABL2A, RABL2B, RABL6, RAD9A, RAE1, RAI1, RALB, RALY, RAMAC, RANBP1, RANBP3, RANBP6, RANGAP1, RAP1GAP, RAP2B, RARG, RARS2, RASA2, RASGEF1A, RASGRP3, RAVER1, RBFA, RBM14, RBM14-RBM4, RBM15B, RBM28, RBM33, RBM47, RBM6, RBP7, RCCD1, RCSD1, RECQL, REEP5, RER1, RERE, RESF1, RETN, RFFL, RFT1, RGL4, RGP1, RGS12, RHBDF2, RHOA, RHOU, RIF1, RILPL2, RIN3, RIOK2, RIPOR2, RLIM, RMDN1, RMDN3, RMI1, RMND5B, RNASE6, RNASEH2C, RNASET2, RNF113A, RNF121, RNF138, RNF144A, RNF157, RNF167, RNF168, RNF20, RNF213, RNF216, RNF220, RNF24, RNF31, RNF4, RNF44, RNF7, RNPEP, RNPS1, RO60, ROCK1, ROGDI, ROM1, RP2, RPA3, RPAIN, RPF1, RPL23, RPL27, RPL30, RPL37, RPL3L, RPN1, RPRD1A, RPS15A, RPS16, RPS6KA3, RPS6KB1, RPTOR, RPUSD4, RRAGC, RRAS, RREB1, RRP1, RRP36, RRP8, RSBN1L, RSKR, RTCB, RTRAF, RUBCN, S100A12, S100A4, S100A8, S100A9, S100P, SACK1A, SAFB, SAMD4B, SAMSN1, SAMTOR, SAP30, SAP30BP, SARM1, SART1, SART3, SAT1, SCAF11, SCAMP2, SCAND1, SCAP, SCARB2, SCCPDH, SCFD1, SCFD2, SCLY, SCMH1, SCML4, SCRN2, SDCBP, SDCCAG8, SDHD, SDK2, SDR42E1, SEC13, SEC14L1, SEC24B, SEC31B, SEH1L, SEL1L3, SELENOW, SEMA4D, SEMA4F, SEPHS2, SEPSECS, SERBP1, SERINC1, SERINC3, SERINC5, SERPINB1, SERPINB6, SETD1A, SETD1B, SETD5, SETDB1, SETDB2, SF1, SF3B1, SF3B2, SF3B5, SFI1, SFSWAP, SFXN2, SGMS2, SGSH, SGSM2, SGTB, SH2B1, SH2D2A, SH2D3A, SH3GL1, SH3KBP1, SH3TC1, SHFL, SHISAL2A, SHLD2, SHMT1, SIDT1, SIGIRR, SIK3, SIMC1, SIN3A, SIN3B, SIPA1L3, SIRPB2, SKAP2, SKI, SKIL, SLA, SLAIN2, SLC12A4, SLC16A13, SLC16A6, SLC16A7, SLC17A5, SLC22A5, SLC23A2, SLC25A29, SLC25A30, SLC25A40, SLC25A44, SLC25A45, SLC25A46, SLC25A5, SLC2A1, SLC30A1, SLC30A7, SLC35B3, SLC35D2, SLC35E2B, SLC35H1, SLC36A4, SLC38A10, SLC38A2, SLC39A11, SLC43A3, SLC44A1, SLC44A2, SLC4A8, SLC71A1, SLC71A2, SLC7A6, SLC8B1, SLC9A9, SLCO4C1, SLITRK4, SLPI, SLTM, SLX4, SMAD3, SMARCA4, SMARCC1, SMARCC2, SMC5, SMCO4, SMG5, SMG6, SMG9, SMIM13, SMIM15, SMIM7, SMS, SMU1, SMYD4, SMYD5, SNAP23, SNAPC4, SNRNP48, SNRPA1, SNRPB, SNRPE, SNRPF, SNX15, SNX18, SNX2, SOCS5, SP140L, SP2, SP3, SPCS3, SPG11, SPG7, SPOCK2, SPOPL, SPRED1, SPRTN, SPRYD4, SPTAN1, SPTBN1, SPTLC1, SPTSSA, SQSTM1, SRBD1, SRCAP, SREBF2, SREK1IP1, SRF, SRGAP2, SRGAP3, SRGN, SRP14, SRP68, SRP9, SRRM2, SRRT, SRSF1, SRSF4, SSB, SSR3, SSU72, ST3GAL2, ST3GAL4, ST6GAL1, ST6GALNAC3, ST8SIA4, STAM2, STARD3NL, STARD5, STK17B, STK25, STK35, STK39, STOML1, STON1, STRADA, STRBP, STRIP1, STRN4, STS, STT3B, STX12, STX17, STX18, STX2, STX5, STXBP5, SUFU, SUGP1, SUGP2, SUMF1, SUN1, SUOX, SUPT5H, SUSD6, SYMPK, SYNCRIP, SYNJ1, SYNPO, SYT17, SYTL1, SYVN1, SZT2, TACC3, TAF6, TAF7, TAMM41, TAOK1, TARS1, TAS2R3, TAS2R4, TBC1D10A, TBC1D17, TBC1D22A, TBC1D9B, TBL2, TBX19, TCAF2, TCF25, TCF4, TCF7, TCFL5, TCOF1, TCP11L1, TCTN1, TDRD7, TECR, TESPA1, TEX261, TFAP4, TFB2M, TFEB, TFEC, TGFBR1, TGOLN2, THAP1, THEM4, THOC5, TIA1, TIMM44, TIMM50, TIMP2, TIPE1, TIPE2, TJAP1, TLE5, TLR4, TLR8, TM9SF3, TM9SF4, TMA7, TMC6, TMC8, TMED2, TMED3, TMED7, TMED9, TMEM106A, TMEM116, TMEM134, TMEM167A, TMEM170B, TMEM184C, TMEM201, TMEM203, TMEM214, TMEM222, TMEM268, TMEM33, TMEM38A, TMEM41A, TMEM63A, TMEM94, TMF1, TMPO, TMSB10, TMSB4X, TMTC1, TMTC4, TMX1, TMX3, TNFAIP3, TNFRSF10B, TNFRSF13C, TNFRSF25, TNK2, TNKS2, TNPO1, TNRC18, TNRC6B, TOM1, TOM1L2, TOMM22, TOP3A, TOP3B, TOPBP1, TP53BP1, TP53I13, TPCN1, TPD52L2, TPM3, TPMT, TPP1, TPR, TRAF3IP3, TRAF5, TRAM2, TRAP1, TRAPPC10, TRAPPC9, TREML1, TRIM14, TRIM21, TRIM33, TRIM62, TRIM66, TRIO, TRMT10B, TRMT10C, TRMT2B, TRMT44, TRMU, TRPS1, TSC2, TSEN2, TSHZ1, TSNAX, TSPAN14, TSPAN3, TSPAN31, TSPAN5, TTC31, TTC33, TTC7A, TTC9, TTL, TTLL3, TTLL4, TTLL5, TTYH2, TTYH3, TUBA1A, TUBGCP2, TUBGCP3, TUBGCP4, TUBGCP6, TUFM, TUT4, TWF2, TXNDC9, TYSND1, UAP1, UBA1, UBA6, UBAP1L, UBAP2L, UBC, UBE2D4, UBE2E2, UBE2I, UBE2J1, UBE2L6, UBE2Z, UBE3B, UBE4B, UBFD1, UBLCP1, UBR4, UBTD1, UBTD2, UBTF, UCHL5, UCP2, UEVLD, UFL1, UFM1, UGCG, ULK4, UNK, UPF2, UPF3A, UQCC1, UQCC2, UQCC5, UQCRFS1, UQCRH, URGCP, USE1, USP10, USP21, USP35, USP36, USP7, UST, UTP18, UTP3, UXS1, VAC14, VAMP1, VAMP2, VAMP3, VAMP5, VAV1, VBP1, VEZF1, VILL, VIPR1, VNN1, VOPP1, VPS13D, VPS18, VPS25, VPS26C, VPS33B, VPS35L, VPS37C, VPS39, VPS4B, VPS51, VPS53, VPS54, VPS72, VRK2, VRK3, WBP2, WDR1, WDR27, WDR43, WDR45B, WDR59, WDR91, WDTC1, WIZ, WNT2B, WRAP73, WRNIP1, WWP2, XKR6, XKRX, XPNPEP3, XRN2, XYLT2, YARS1, YBEY, YIPF5, YTHDC1, YWHAG, YWHAH, ZBTB11, ZBTB48, ZBTB6, ZC2HC1A, ZC3H18, ZC4H2, ZDHHC17, ZDHHC24, ZDHHC7, ZDHHC8, ZFR, ZFYVE21, ZFYVE27, ZFYVE28, ZHX2, ZKSCAN8, ZMAT3, ZMIZ1, ZMIZ2, ZMPSTE24, ZMYM6, ZMYND8, ZNF106, ZNF142, ZNF148, ZNF160, ZNF213, ZNF275, ZNF281, ZNF318, ZNF320, ZNF324, ZNF337, ZNF341, ZNF346, ZNF354A, ZNF395, ZNF41, ZNF43, ZNF444, ZNF445, ZNF446, ZNF449, ZNF486, ZNF496, ZNF526, ZNF544, ZNF585B, ZNF599, ZNF608, ZNF609, ZNF611, ZNF622, ZNF654, ZNF680, ZNF697, ZNF699, ZNF7, ZNF70, ZNF700, ZNF74, ZNF746, ZNF76, ZNF770, ZNF784, ZNF785, ZNF8, ZNF808, ZNF83, ZNF830, ZNF841, ZNF862, ZNF875, ZNF879, ZNRF2, ZPR1, ZRSR2, ZSCAN25, ZSCAN5A, ZSWIM6, ZSWIM8, ZWILCH, ZXDC, ZZEF1
Column: mmc3.xlsx-AMR_CMR_DEseq2_coding-name
Caption: Supplementary Material (Excel)

Genes (41): ABT1, BDH2, BTN2A2, CACHD1, CEP95, CSTB, CTSW, DDX11, EPN2, F8A1, FAH, HCST, LRRC47, METTL18, MFSD6L, MLLT1, MPHOSPH9, MPP7, MRRF, NCR3, NEK1, OR3A3, PIGS, PITPNB, PMS2, PPP1R8, PRICKLE3, RAB30, RABAC1, SELPLG, SLC27A2, SLC41A1, TTL, TUBGCP4, USP21, WDR20, WHRN, ZNF138, ZNF341, ZNF346, ZNF436
Column: mmc3.xlsx-AMR_STA_ENET_coding_non_coding-name
Caption: Supplementary Material (Excel)

Genes (47): ABT1, AP4S1, BDH2, BLNK, BTN2A2, CACHD1, CEP95, CFL1, CSTB, CTSW, DDX11, DNAJC14, EPN2, F8A1, GAPDH, GRHPR, HCST, LRRC47, METTL18, MFSD6L, MLLT1, MPP7, MRRF, NCR3, NEK1, OR2AE1, OR3A3, PIGS, PMS2, PPP1R8, PRICKLE3, RAB30, RABAC1, SELPLG, SERP2, SLC25A30, SLC27A2, SLC41A1, TTL, TUBGCP4, USP21, WDR20, WHRN, ZNF138, ZNF341, ZNF346, ZNF436
Column: mmc3.xlsx-AMR_STA_ENET_coding-name
Caption: Supplementary Material (Excel)

Paper: PMC7569686 (part 4 of 4)
